Paper: PMC11746131
Source: Rummagene, which extracts columns of genes from supplementary tables. Genes are given as human symbols even where the study used another organism, and not in the table's order.

Column: 41380_2024_2700_MOESM1_ESM.docx-2-GENE
Genes (47): P4HTM TIPIN LRFN2 SEMA6D KLHDC8B USP4 MAP2K1 NDUFAF3 QARS1 CLU RPL4 FOXP2 DUSP6 DPP10 CIMIP7 LCTL DCC DALRD3 AMT TCTA C3orf62 QRICH1 BSN NICN1 LAMB2 MST1 OPRD1 LDB2 APEH SNAPC5 CADM2 FAM13A CCDC71 DIS3L RHOA GALNT2 MAML3 RUNX1T1 IHO1 IMPDH2 ZWILCH CSMD3 GPX1 GRID2 DAG1 USP19 BARHL2

Column: 41380_2024_2700_MOESM1_ESM.docx-2-SYMBOL
Genes (46): CLU CIMIP7 APEH DAG1 LCTL DALRD3 RHOA LRFN2 KLHDC8B MAML3 MAP2K1 DPP10 IMPDH2 DIS3L QRICH1 P4HTM MST1 USP19 BSN GRID2 GPX1 C3orf62 SNAPC5 DCC BARHL2 NICN1 TIPIN ZWILCH LDB2 CCDC71 CSMD3 TCTA USP4 GALNT2 AMT NDUFAF3 FOXP2 CADM2 DUSP6 OPRD1 FAM13A LAMB2 RUNX1T1 RPL4 SEMA6D IHO1
